Paper: PMC5282710
Gene lists read by software from the paper's tables and supplementary files (Rummagene). Names were converted to human gene symbols, whatever the organism studied; row order is not kept.

Column: 40478_2017_414_MOESM2_ESM.xls-TS4-Table_S4_Significantly_differentially_expressed_genes_that_were_identified_by_NGS_in_hsa-miR-501-3p_overexpression_in_cultured_cells
Genes (204): ZC4H2, PBX1, GXYLT1, SELENOT, C8orf33, GNB1, EMB, CLNS1A, ZCCHC24, CNTN1, AKAP6, STK24, RSL24D1, SRSF3, GRK5, RAI14, SEC63, TPM3, WSB2, WSB1, FANCA, ATF4, NXPE3, ABCA12, MCU, CDCA5, SGPL1, WDR3, ATP1B1, CDK6, EPB41L1, TUBA1B, IGFBPL1, RNF144A, MEIS2, ANLN, SETD7, ZNF33B, C14orf132, NEFH, DHX40, SHCBP1, UBE2N, SCARA3, NSMF, HSPA5, FSTL5, KDM5B, MAOB, CHAC1, FNDC3B, RFLNB, SOCS7, MCFD2, E2F7, NGRN, PAFAH1B2, LRRN3, ACTR2, JADE1, MCM7, PNRC1, SPOPL, B4GALT5, SEC62, FEN1, KDM3A, FBXO32, ARHGEF10, ZHX1, EPDR1, TIMP2, CRK, SEL1L, CNOT7, CLN6, PCLAF, B4GALT1, SLC7A5, NBEA, KPNA3, ADGRL2, RBFOX2, MAPK6, XBP1, SNCA, ZFP14, COL4A2, CDC6, MAP7D1, TCF19, PCGF5, ATP9A, KPNA4, DYRK1B, ATF3, G3BP2, EMC4, RBPJ, CCNG2, ARL6IP1, PCDH18, TSPAN11, CYRIB, MCM4, PAFAH1B1, MFSD6, WASF3, XPR1, MYBL2, HMGCS1, BCL7A, CALU, NEFM, RAB7A, CLK1, IGFBP4, DCP2, VGF, ALDH18A1, KLHL24, RRM2, TOMM20, PCNA, BOD1, GOPC, SLC25A13, CIRBP, CLIC4, IMPDH1, CADM3, CKAP4, PYGO2, ADAMTS9, EEF2, CALR, ZNF594, SESN3, PMAIP1, CSE1L, MOB1B, BCAT1, ARHGAP29, RCOR1, CEP44, EGR1, SEMA3D, TAPT1, ISOC1, NAP1L5, EMP2, ATP2B4, MXD4, ZFTA, RECQL4, PRMT6, ADAM12, SEMA3C, POLA2, PDCD6, ASF1B, EPAS1, HSP90AA1, CLIP3, H2AX, PPP2R1B, ADD3, RPL41, NXT2, LCLAT1, MBTPS1, CHRNA3, ASAP2, TWSG1, ESYT2, CCNC, PLEKHB2, ADAMTS3, PHTF2, RAD18, ANP32E, FAM111B, KAT6B, SMAP1, TK1, ZNF585A, TNS3, ZSWIM4, TNPO1, BNIP2, TJP1, PCF11, DIAPH1, RNF14, AURKB, APAF1, GINS4, ZNF33A, TMSB15A, MCM5, BMAL2, ATAD2, LDHA, ZNF566
